Gene lists read by software from the paper's tables and supplementary files (Rummagene). Names were converted to human gene symbols, whatever the organism studied; row order is not kept.

Genes (7): CD82, CRYBG1, DENND2B, KLF6, MMP11, ST13, ST7
Column: mmc2.xlsx-Summary-ST1

Genes (239): AARS2, ABCC8, ABCG5, ABCG8, ACAN, ADAMTS10, ADAMTS17, AKT2, ALMS1, ALPL, ANAPC1, ANKRD11, APOB, APOE, APPL1, ARL6, ASXL2, B3GALT6, B4GALT7, BBS1, BBS10, BBS12, BBS2, BBS4, BBS5, BBS7, BBS9, BLM, BMP1, BMP15, BRCA2, BRIP1, BRWD3, BSCL2, C14orf39, CASR, CCDC8, CDKN1C, CEL, CEP19, CEP57, CHD8, CHEK2, CISD2, CLPP, COL1A1, COL1A2, COPB2, CPAMD8, CPE, CREB3L1, CREBBP, CRTAP, CUL7, CYP17A1, CYP19A1, CYP1B1, CYP27A1, DCAF17, DIS3L2, DNAJC3, DNMT3A, DYRK1B, EED, EIF2AK3, EIF2B1, EIF2B5, EIF2S3, ERCC4, EZH2, FANCA, FANCB, FANCC, FANCD2, FANCE, FANCF, FANCG, FANCI, FANCL, FANCM, FBN1, FGFR3, FKBP10, FOXC1, FOXE3, FOXL2, FOXP3, FSHB, FSHR, GALT, GATA4, GATA6, GCK, GGPS1, GHR, GLIS3, GNAS, GORAB, GPC3, HARS2, HFM1, HMGA2, HNF1A, HNF1B, HNF4A, HSD17B4, IER3IP1, IFIH1, IFITM5, IGF1, IGF1R, IGF2, IGFALS, IL2RA, INS, INSR, INTS1, KCNJ11, KDELR2, KIDINS220, LARS2, LDLR, LDLRAP1, LEP, LEPR, LIPA, LMNA, LMX1B, LRBA, LRP5, LTBP2, LZTR1, MC4R, MCM8, MCM9, MESD, MKKS, MKS1, MNX1, MSH4, MSTO1, MTOR, MTX2, MYOC, MYT1L, NBAS, NBN, NEUROD1, NEUROG3, NFIB, NFIX, NHLRC2, NKX2-2, NOBOX, NOTCH2, NPR2, NR5A1, NSD1, NTRK2, OBSL1, OCRL, OFD1, ONECUT1, P3H1, PALB2, PAX6, PCBD1, PCSK1, PCSK9, PDGFRB, PDX1, PGM2L1, PHF6, PHIP, PIK3CA, PIK3R1, PITX2, PLAG1, PLIN1, PLK4, PLOD2, PLS3, PMM2, POLG, POMC, PPARG, PPIB, PPP1CB, PPP1R15B, PTEN, PTF1A, PTPN11, RFX6, RNF125, RNPC3, SBF2, SDCCAG8, SEC24D, SERPINF1, SERPINH1, SETD2, SH3PXD2B, SHOX, SIM1, SLC19A2, SLC29A3, SLC2A2, SLX4, SOHLH1, SOS2, SP7, SPARC, SPRED2, SRCAP, STAG3, STAT3, STAT5B, SUZ12, SYCE1, TAPT1, TEK, TMEM38B, TOP3A, TRIM37, TRMT10A, TRPV6, TTC8, TWNK, UBE2T, UNC45A, VPS13B, WFS1, WNT1, YIPF5, ZBTB20, ZBTB7A, ZFP57, ZMPSTE24, ZNF808
Column: mmc2.xlsx-ST2_Canonical_and_GEL_-_CTS-Unnamed_9; mmc2.xlsx-S3_Sex-specific_CTS-gene_symbol

Genes (86): ABCC8, ABCG5, ABCG8, AKT2, ALPL, ANGPTL3, APOB, APOE, APPL1, B3GALT6, B4GALT7, BMP1, BSCL2, CASR, CEL, COL1A1, COL1A2, COPB2, CREB3L1, CRTAP, CYP27A1, DCAF17, DNAJC3, DYRK1B, EIF2AK3, EIF2B1, FKBP10, GATA4, GATA6, GCK, GLIS3, GORAB, HNF1A, HNF1B, HNF4A, IER3IP1, IFITM5, IL2RA, INSR, LDLR, LDLRAP1, LIPA, LMNA, LRBA, LRP5, MESD, MNX1, NBAS, NEUROD1, NKX2-2, NOTCH2, ONECUT1, P3H1, PCBD1, PCSK9, PDX1, PLIN1, PLOD2, PLS3, PPARG, PPIB, PPP1R15B, PTF1A, RFX6, SEC24D, SERPINF1, SERPINH1, SLC19A2, SLC29A3, SLC2A2, SLC30A8, SP7, SPARC, STAT3, TAPT1, TMEM38B, TRMT10A, TRPV6, UNC45A, WFS1, WNT1, YIPF5, ZBTB20, ZFP57, ZMPSTE24, ZNF808
Column: mmc2.xlsx-ST6_Canonical_and_GEL_-_DICH-Unnamed_11

Genes (94): ABCC8, ABCG5, ABCG8, AKT2, ALPL, ANGPTL3, APOB, APOE, APPL1, B3GALT6, B4GALT7, BMP1, BSCL2, CASR, CEL, CISD2, COL1A1, COL1A2, COPB2, CREB3L1, CRTAP, CYP27A1, DCAF17, DNAJC3, DYRK1B, EIF2AK3, EIF2B1, EIF2S3, FKBP10, FOXP3, GATA4, GATA6, GCK, GLIS3, GORAB, HNF1A, HNF1B, HNF4A, IER3IP1, IFITM5, IL2RA, INS, INSR, KCNJ11, KDELR2, LDLR, LDLRAP1, LIPA, LMNA, LRBA, LRP5, MESD, MNX1, NBAS, NEUROD1, NEUROG3, NKX2-2, NOTCH2, ONECUT1, P3H1, PAX6, PCBD1, PCSK9, PDX1, PLIN1, PLOD2, PLS3, PPARG, PPIB, PPP1R15B, PTF1A, RFX6, SEC24D, SERPINF1, SERPINH1, SLC19A2, SLC29A3, SLC2A2, SLC30A8, SP7, SPARC, STAT3, TAPT1, TMEM38B, TRMT10A, TRPV6, UNC45A, WFS1, WNT1, YIPF5, ZBTB20, ZFP57, ZMPSTE24, ZNF808
Column: mmc2.xlsx-ST7_PRS_quantiles_-_DICH-Unnamed_8; mmc2.xlsx-S8_Sex-specific_DICH-gene_symbol

Genes (388): ABCA10, ABCA13, ABCA2, ABCA3, ABCA4, ABCA7, ABCB1, ABCB5, ABCC10, ABCC12, ABCC2, ACACB, ACADVL, ACAN, ACAP1, ACP2, ACSL6, ACTN3, ADAM18, ADCY4, ADGRE2, AGFG1, AK9, AKT2, ALG1, ANK1, ANK2, ANK3, ANKAR, ANKDD1A, ANKRD36, ANKRD42, ANO7, ANPEP, ANXA6, AOX1, APOB, APRT, ARHGEF16, ARHGEF19, ARHGEF40, ARL6IP4, ARRB2, ASMT, ATAT1, ATG4C, ATG9B, ATM, ATP11B, ATP13A4, ATP7B, ATP8B3, BAZ2B, BIN3, BLTP1, BOC, CACHD1, CACNA1G, CACNA1H, CACNA1I, CACNA1S, CD36, CDAN1, CDC42BPG, CDCP2, CDH23, CEACAM3, CELSR3, CERS3, CFAP46, CFAP54, CFHR5, CFTR, CHD5, CHST5, CIMIP2A, CKM, CLPTM1, CNTN5, COL11A1, COL11A2, COL12A1, COL17A1, COL1A1, COL22A1, COL27A1, COL6A1, COL6A2, COL6A3, COL7A1, CORIN, COX18, CPLANE1, CPNE7, CPT2, CROCC, CROT, CSMD1, CTNNAL1, CTTNBP2, CTU2, CYP4F12, DCBLD2, DEF8, DEPDC5, DIP2B, DMBT1, DNAH1, DNAH10, DNAH11, DNAH12, DNAH14, DNAH17, DNAH2, DNAH5, DNAH6, DNAH7, DNAH8, DNAH9, DOCK1, DOCK10, DPF3, DPYD, DST, DUOX1, DUOX2, DYNC2H1, DYSF, EHBP1L1, EIF2AK4, EIF3D, ELMO3, EML6, EP400, EPB41L4A, ERCC2, ESYT2, EVI5, EXD3, FAN1, FANCM, FAT1, FBN1, FBN2, FBN3, FGFR4, FHAD1, FLG, FLNB, FLNC, FMO2, FOXRED2, FRAS1, G6PD, GAA, GALNS, GHR, GLI2, GPATCH1, GRID2IP, GSTM3, GUF1, HAS1, HEATR5A, HERC2, HIP1R, HK3, HMCN1, HMCN2, HSPG2, HTT, IGSF10, IGSF9B, IKBKE, IL17RA, IL6ST, INPPL1, INSR, INSRR, INTS1, IQGAP1, IRF2BPL, ITGA11, ITGB4, ITPR2, ITPR3, KANK1, KAT2A, KCNC4, KCP, KIF12, KIF16B, KIF17, KIF1A, KIF27, KLHL17, KTI12, LACTBL1, LAMA2, LAMA3, LAMA5, LDLR, LGR5, LILRB4, LMO7, LPXN, LRP1, LRP2, LRP6, LTBP4, MACF1, MAN2A2, MAP3K15, MAPK12, MAST4, MEGF6, MFGE8, MFSD12, MGAM, MICAL1, MIS18BP1, MRC2, MROH7, MTMR2, MUC16, MUC4, MUC5B, MX1, MYH11, MYH13, MYH14, MYH6, MYH7B, MYO15A, MYO18B, MYO1A, MYO1B, MYO7A, MYO7B, MYOF, MYOM3, MYPN, MYRFL, NAALADL1, NBEAL2, NCAPD2, NCOR2, NEB, NEDD4L, NEMF, NLRP6, NOTCH3, NPL, NRAP, NRP2, NRXN3, NTRK1, NUP188, OBSCN, OPLAH, OR5H15, OSBPL9, OTOG, PAH, PAPLN, PARVG, PCDH15, PCK2, PCNX2, PCSK9, PIEZO1, PIK3C2B, PKD1, PKD1L1, PKD1L3, PKHD1L1, PKN3, PLA2R1, PLB1, PLEC, PLEKHG4, PLOD1, PLOD2, PLXDC1, PNPLA7, PODN, POLE, POLG, POLH, POLN, POR, PPFIBP1, PPP6R2, PRAMEF14, PRC1, PSME4, PTPN23, PTPN7, PYGM, RASAL2, RECQL4, RFNG, RHBDF2, RNF19A, RNF213, ROS1, RPE, RTEL1, RXFP2, RYR1, RYR2, RYR3, SBF1, SCN10A, SCN5A, SCNN1D, SDK2, SEC23B, SEC31B, SERPINA3, SERPINA9, SGSM2, SLC11A1, SLC12A3, SLC12A4, SLC25A39, SLC26A1, SLC26A11, SLC26A4, SLC2A8, SLC4A1, SLC4A3, SLC6A13, SLC7A8, SMYD2, SORBS1, SPAG17, SPATA31A6, SPINK5, SPTBN4, SRRD, STAB2, STAT5A, SUN1, SVOPL, SZT2, TAF1C, TG, TGM6, TIAM2, TIE1, TMC3, TMEM191B, TMEM94, TMPRSS9, TNFRSF18, TNS1, TNS2, TPR, TPRG1L, TRPC1, TRPM5, TRPV1, TSC2, TTC3, TTLL3, TTN, UBR4, UBXN11, UNC45B, UNKL, USP19, USP39, UTRN, VIPAS39, VPS13B, VPS13C, VPS45, WASHC2A, WASHC2C, WDR59, WDSUB1, XAB2, YIPF2, ZAN, ZNF100, ZNF107, ZP3
Column: mmc2.xlsx-ST9_Exome-wide_scan_-_CTS-Unnamed_4; mmc2.xlsx-ST9_Exome-wide_scan_-_CTS-Unnamed_5

Paper: PMC13504349
